Paper: PMC6360811
Gene lists read by software from the paper's tables and supplementary files (Rummagene). Names were converted to human gene symbols, whatever the organism studied; row order is not kept.

Column: supp_gr.237156.118_Supplemental_Tables.xls-Table_S2-TF; supp_gr.237156.118_Supplemental_Tables.xls-Table_S10-TF
Caption: Supplemental Material
Genes (13): ATF3, CTCF, E2F1, EGR1, FOXA1, FOXA2, GABPA, HNF4A, JUND, MAX, NANOG, REST, TAF1
